Source: Rummagene, which extracts columns of genes from supplementary tables. Genes are given as human symbols even where the study used another organism, and not in the table's order.

Genes (12): POLR1C POLR1D POLR1E POLR1F POLR1G POLR1H POLR2E POLR2F POLR2H POLR2K POLR2L RPA3
Column: 11686_2022_Article_612.pdf-2-Gene

Genes (22): POLR1A POLR1B POLR1C POLR1D POLR1E POLR1F POLR1G POLR1H POLR2E POLR2F POLR2H POLR2K POLR2L RPA3 RRN3 TAF12 TAF1A TAF1B TAF1C TAF1D TBP UBTF
Column: 11686_2022_Article_612.nxml--Homo_sapiens
Caption: two in C. parvum and three in both E. histolytica and E. parvum. Since TAFII1**2**  Prediction of rRNA transcription machineries in Entamoeba histolytica and Entamoeba disparGeneTBP-TAF complex SL1TBPTAF1CTAF1BTAF1ATAF1DTAF12RRN3Transcription activator UBFUBFRrn5Rrn9Rrn10RNA polymerase I complexPOLR1APOLR1BPOLR1CPOLR1DPOLR1EPOLR1FPOLR1GPOLR1HPOLR2EPOLR2FPOLR2HPOLR2KPOLR2LRPA3

Paper: PMC9705513
